Paper: PMC8531761
Source: Rummagene, which extracts columns of genes from supplementary tables. Genes are given as human symbols even where the study used another organism, and not in the table's order.

Column: mmc10.xlsx-ovrlp_hubs_5-Gene_names_primary
Caption: Supplementary data 10
Genes (10): TNRC6A STAB1 ZHX2 NFKB1 POGZ CD74 TRPC1 TEF B2M TINAGL1

Column: mmc10.xlsx-ovrlp_hubs_4-Gene_names_primary
Caption: Supplementary data 10
Genes (13): TEF COL4A1 LTBP4 CFL1 NFKB1 ZHX2 TINAGL1 CD74 TRPC1 POGZ B2M STAB1 TNRC6A

Column: mmc10.xlsx-degree_human-NM-Gene_names_primary
Caption: Supplementary data 10
Genes (1268): NR3C1 ACADM WARS2 LMO2 ZBED4 DPY19L4 ZNF664 CTSO PEAK1 EFCAB14 SMARCC2 PECAM1 TNRC6B ZNF644 CEP135 TANGO2 ERCC3 NTHL1 GLUD1 NECTIN3 ARHGAP4 MRFAP1 HLA-E SELENOH AZI2 ETNK1 C1QTNF2 MRPL16 IFI27 PRDX4 ENO1 IRAK4 PIP4P2 FAAH EIF4A1 PA2G4 RPH3AL SYTL1 CAT STAB1 TRIM8 CTSD PSMC2 CDC27 SCYL1 POM121 PRRC2A EGLN1 ZNF281 CD6 TOPORS DDX42 PCM1 SELENOP LDB2 STAG2 CHI3L2 SNX5 PRPF40A HIPK3 HIVEP2 PPWD1 SP140 CPAP NRDC MMP9 DAZAP2 GPR65 INSR DOCK11 HLA-DRA RER1 CEP250 WDR45 LGALS3BP URI1 EGFL7 LPXN PPFIA1 SP1 NR1I3 NKTR ARL14EP HNRNPR TLR1 SMARCE1 PRAM1 TST NAIP SPG11 TTC1 JTB MAPK7 CCL14 SIVA1 PAFAH1B1 OGDH PCED1B SERTAD3 LARP7 MATR3 IL18BP APOBEC3C DHX15 BTF3 EXOC7 TLE4 CPEB4 QRFPR WHRN NCOA3 KLHL5 MTOR FAM120A NAALAD2 SIGLEC6 CTDP1 LARP1B SRP68 CRNKL1 COX6B1 TAF9 FBP1 GORASP2 CHMP1B ALG13 MLH1 FRMD4A ASB16 DDX60 MRPL19 TIRAP EXOSC1 C4A GTF3C2 TRIP10 RTEL1 RRAGB SCN11A ADAM15 ZRANB1 DUT LAMA5 ZDHHC5 IRAK2 RNF216 MRPL1 TRIM27 SLIRP ZFP36L2 CCDC17 HDAC2 MDM4 TENM4 TMEM245 KMT2D SMC3 PRELP PTP4A3 COG2 LDHA SLTM BICRAL GLO1 R3HDM2 EIF4ENIF1 FH PTPRB EGFR NCOR2 NSD1 SLC7A7 SLC25A1 ALDH1A1 FBLN2 EPS8 PICALM TES TRIM11 BOP1 KRCC1 CUL1 ABI3BP RDH5 TCERG1 SRSF5 CD14 TJAP1 SIRT5 TAB3 NCF4 DDX6 NHSL2 PCYT1A TMBIM4 C1S CHLSN SUN2 SYVN1 SMG1 SART3 PPP1R10 HADHB CEP112 SPAG5 RNF125 AKAP13 ACOT9 SLC5A3 COL1A2 GSTA4 ODR4 MDFIC FYN FNBP1 IFIT2 TMEM150A OSBPL5 SERINC1 CBLC HTRA2 HLA-DRB1 MRM2 OFD1 ISOC1 ECD PPP4R3B CCN2 POLN GART TBX2 RING1 ITCH RIN3 YWHAZ HSP90B1 BRPF3 RBM4 ELF1 LMNB2 ARRB1 TRIOBP BIN3 CRIM1 ANKRD13D TACC1 ZNF26 PRPF8 NID1 ZNF154 ALDH2 GPATCH11 PDSS2 NRBP1 CCDC57 UQCRB SOD1 CDC16 INMT MOB1B ZNF292 QPCT CHD6 PNPLA2 TJP1 CAV1 OS9 CDC42EP3 MYO1E HSPA2 LDHB PEX5 TMEM33 EEF1B2 YBX3 HNRNPA2B1 WDR45B ENTPD4 RNF4 FEZ2 QKI LY75 LDB1 RPN1 CTCF KLHL2 GRAMD2B CLTC SNAPC4 MRPL33 EEF1G GET4 ZNF655 UQCRC2 IMP3 SHISA5 LRRC45 HSPA4 RSAD1 SCAF4 TRNAU1AP PPHLN1 CSNK2B WDR59 PMFBP1 ELL PSAP LONP1 MBNL2 LCP1 DELE1 PIK3R5 HMCN1 HNRNPDL CKAP5 MYD88 COL4A1 CDC5L GPX3 CAPZA1 MAT2A PRR3 EIF2AK3 BCL2L13 N4BP2L2 STING1 TAB2 DDX5 STX17 CARS1 ACBD6 GRAP PSMB7 RAC1 TSNAX LRBA LMBRD1 VIRMA SPEN RAB29 AKAP8L UXT LTB CEP57 SRP19 VEGFB RILPL1 SON ARHGAP29 NFU1 PFKFB2 PCNX3 NID2 TUBB4A HCFC1 IFT57 SULT1A1 ZNF875 CCNC DOK3 SHANK3 CALD1 AP1B1 HCAR3 PSMA4 PRRC2C PCCA SIPA1L1 BGN DHRS3 CDC37 IGSF6 STMN1 PDPR TNRC6A EHBP1 SNRPD1 FILIP1L UBXN4 KIF13B SMOC1 TRIP4 ZHX1 HINFP ARF1 KASH5 DESI1 MS4A1 ABHD3 MAPRE1 SQSTM1 SRI HSD17B14 THBD ITGB2 GRN FHL2 SNAPIN DTNB MORC3 CLK4 HSDL1 EIF4G3 SRSF6 RSF1 EMC2 CPNE8 SMC4 EEF2 SAMM50 CWC15 SGK3 PI4KA RPF2 LY96 PUM2 DPY30 EIF4EBP2 CASP4 TP53 CNOT11 CFL1 HMG20A ATP5IF1 MUTYH VMAC PPP5C COPB2 PPP1CB ADD1 MYO9B JADE1 PSME2 CCDC88B ITSN2 HCRTR2 HLA-DPB1 RMDN2 MYL12A HINT1 PLIN2 LIMCH1 IPO8 MT-ND5 P2RX4 ADSS2 VIM ARRDC3 EIF2B1 TMX1 RAPGEF6 EEF1A1 PITPNM1 NME2 INPPL1 RAB5A CTDSP2 IL6ST ZNRF2 COL14A1 LDOC1 TASOR PHF21A OXSM NFYC CCDC18 RBM38 PIBF1 FCGR1A RNPEPL1 ZMYND11 SYPL1 CEP85 ABCB9 PRDM2 ACSS2 TMX3 FGF1 ZNF75D SPECC1 PHTF2 THADA ANKRD36C ARHGEF18 ARHGDIB SFRP4 DYNLT1 SORL1 SIRT4 COL4A2 RABEP1 SRRT TAX1BP1 HADHA TUBB NFE2L1 JMJD4 SYNGAP1 TNFSF10 BRK1 HSCB TRPC1 NDUFAF4 TCF7L2 TLR4 CTSC MBD6 CUX1 P4HB GABARAP FKBP8 ALPL HLA-B RBP7 PACSIN2 FCGBP TIA1 ABI1 PHLDB2 PLEKHO1 PARS2 BCAP31 CDK5RAP1 MRPS16 IQUB SARAF STAU2 UCKL1 NLRP1 DOCK8 HMOX2 ATN1 CCL5 PLSCR3 TMEM230 PSMD2 LRRFIP2 AFTPH ADGRF5 ARL6IP4 WDR13 ING5 HSPH1 BOC TSG101 DENND1C FNDC3B ZKSCAN5 ZNF300 PKM SF3A1 MED24 DCAF13 PRDX3 IQGAP2 GIPC2 SLC38A5 XPO5 SH3GL1 MYCBP2 ACOT13 NDRG1 TCEA1 HNRNPM PLXNB2 AKAP9 GSTA1 RACK1 STX8 RFX5 CIZ1 PHC3 ATRN TNFAIP3 STX16 PYM1 MTHFS TFG MMP19 STAU1 NIBAN3 CARD8 ZC3H13 IPO13 MED21 AKR7A3 FYRD1 VASP PTPN13 HELZ EXOSC6 ICAM2 RTN2 KEAP1 CD96 LARS1 MRPL20 CNTRL UTP3 ACTR5 SERPINH1 CST3 GBP1 IL10RA NSD2 PELI1 STK17B AREL1 ACO1 FEM1B IGBP1 DPM1 ILK MRPS14 ELMOD2 RTRAF ZNF518A ZNF627 MS4A6A WWP1 VWF FCHSD1 LTBP4 DRAP1 ZAP70 MAP3K15 ARID4B AHDC1 CREG1 PLG TLK1 CUTA ALG3 TLX1 PYROXD1 PDCD4 EDEM1 NPM1 IL2RB SYNJ1 SEL1L OLFM4 DDT BTBD2 IGFBP7 COL3A1 GTF3A AQP3 UTP20 DHODH GGA1 TRIM14 CSF1R FBXL7 TWF2 ARIH2 MYCT1 ALDH5A1 RHOA ITGB4 BAG1 JAK1 TADA3 BUD23 POLH PFKFB3 KIAA2013 ECE1 SERTAD1 FNDC3A MCEMP1 COL16A1 GPBAR1 ZMAT1 CD207 GPS2 CDC42BPB ZFYVE21 ZBTB35 CLINT1 PCK2 LRRCC1 PAN2 SMARCA5 SREBF1 USPL1 CBR4 TRANK1 CLPTM1 MYO18A CXCL13 SPRY3 IGFBP3 SEC11C DNMT1 SSBP2 LYN CTNNB1 ZDHHC21 ZHX2 PMP22 PSME1 TGFB1I1 MCUB CAD MIB2 CCS APLNR FARP2 GBP3 ASNS RNASEH1 GDE1 PREX1 KMT2E ZSCAN12 TRAPPC12 THEMIS2 CLIC1 COL15A1 TRAP1 ARHGAP30 CST7 SLC30A9 PIH1D1 EIF4A2 BAG6 CPT1A AS3MT ATG16L1 NOP53 GSTM1 GLIPR1 TMBIM1 HAUS3 EWSR1 TBC1D23 RB1CC1 CTSB CBFA2T3 SEMA4D USP54 TBC1D14 AGMAT RPE PRR22 PDCD6IP BCLAF1 SAV1 TRAF6 PSMD7 OSBPL9 RNF126 SATB1 S100A8 OTUD1 CEP128 CTSS SHMT2 TGFB1 DNMT3A RAC2 CAPNS1 TRAF3IP3 TLR6 FBRS SUGT1 CASP8AP2 THAP5 TEKT2 PPP2CA ESRRA OSER1 PLEKHA1 G3BP2 FLNA YRDC DYNLRB1 TRIM23 CORO2A CIRBP TFIP11 CHD8 BNIP3L TTC21B PSMD4 COG8 HELQ EVI2B ABLIM2 APPL2 KRI1 TMEM50B TRIM26 NARS2 SFT2D1 PTS FCGR2B MTMR3 FAM111A AMBRA1 RPUSD1 ATIC ZNF318 MDN1 RESF1 FUNDC2 ARHGAP45 TXNDC5 ADCK2 POGZ HLA-DRB5 SCRIB TCL1A FBN1 VPS39 CINP SRCAP MBD5 SREBF2 MARK3 DIAPH2 S100A9 DDX28 ATM CNOT1 NOC2L ZNF687 PEX14 FUBP1 RUNX3 PUF60 PDZK1 ZNF100 TTC24 ARL6IP6 KLHL12 PELI2 KATNIP ECI2 CSF1 ANKRD11 GMPR2 SF3B1 LARP1 MED14 TXN DXO RAB5C HTRA3 CMTM7 GMPPA NBPF15 HSPB1 NPDC1 SLC25A39 CLCN3 MCM3AP EIF4B RASA1 HMGXB3 MYO1G DDAH1 CYTIP ATP2C1 SLFN5 DEF6 MAPK14 SPATA31G1 NCOR1 HSPA1B ECM1 CD36 KAT6B MAP4K4 MYL6 VAPA ENG NUCLEOLIN SETDB1 SIGLEC11 S100A13 COL1A1 YY1AP1 DPP7 AP3M1 CD44 ATF2 RIPOR2 NQO2 BMS1 BAP1 HIVEP1 RTN1 CALCOCO1 SLC5A1 APIP FRYL CCNL1 ERP44 ANXA6 GATM DPEP2 PAICS HLA-A ELOB SIX5 ARID2 YIPF2 ZMYM2 TCEAL1 SETD2 EPAS1 NEU1 CPSF6 NPIPB3 TBC1D3C NXF1 MLXIP SLC9D1 MTM1 PTGR1 PABPC1 PSMC4 PLVAP ENKD1 PDXDC1 HLF MORF4L2 PLRG1 SPAG16 NOTCH2 GEMIN5 FUOM TMCC3 IL16 EIF4H WIPF1 HNRNPA1 ITGB1 SLMAP MAGI1 FAM110B ABCC3 SIDT1 ACTG1 BICD2 GDI2 ZNFX1 LENG8 INF2 TEF ACOT7 CDK2 ZNF181 A2M TRIM25 ATXN2L GNPTG PUM1 ZMIZ1 CAPZA2 PHF12 PSMD3 RAB27A TAX1BP3 RBFOX2 JAG1 PTPRC CHIT1 CIC C2CD2 PAAF1 FKBP5 GPR34 GAS7 ZNF445 C11orf24 GIPC1 CFH PHF20L1 EDF1 CTSA SDHA EIF3M SLC36A2 HMGCS1 NRP1 CCDC92 NFKBIA RAI14 HNRNPH2 CCDC68 ADGRE2 MAP3K1 ADA2 NAGK ENPEP N4BP2 E2F4 HNRNPH1 CRELD1 FLI1 PDE4DIP STAT6 PLEKHG5 ANKRD12 LCK TRIM52 KIF1C ADGRL2 THTPA IL17RB ACYP2 PDCD6 STAT3 CD74 GTF2I LCP2 CD4 TSTD2 BTK FOXK2 SEC11A FOS AP3B1 HGSNAT OTUD5 AARS1 CCDC122 HNRNPA3 EMILIN1 SBNO1 RILP GCC2 LSM8 IFT122 NPHS1 EDRF1 NADSYN1 TPT1 PTK7 RPUSD4 IRF2BP2 SRSF3 TLE5 WASHC4 WWC2 C1orf174 EIF3C CMTM6 EIF4E2 DVL3 SPART ACTA2 ETS2 ZDHHC3 ARGLU1 ANP32A TEX2 PLAGL2 DHX38 R3HDM1 PTPN2 IK HAX1 LMAN1L SEC31A ODF2L CEP89 SCIMP HNRNPA1L2 CNOT3 LAMP1 ZFP36 EPB41L3 RBM17 MRPL38 NIPSNAP2 GLS PRDX5 DDX47 HMGCL TENT4B RMC1 TAS2R13 CORO1A MPEG1 ENDOV GTF3C1 EPPK1 SNRNP70 CEP85L SEMA5A TRIM56 FAM107B AARSD1 GLDC MOSPD2 SNX29 TOX4 PSMA7 IER2 UNC13B NAP1L1 SUN1 MMP2 IDH1 NFKB1 CCNDBP1 VPS37A CES2 SDCBP RNF130 BSCL2 PDLIM7 JADE2 XRN2 ZNF700 TTC3 NPAT B2M USF2 MDM2 FOXP1 LAMC3 ERBIN CHP1 PTRH1 PTAR1 ZYX ARRB2 MBNL1 ANXA11 GBP2 ESD CAPZB COQ8A RGS3 RBM45 NOTCH3 WDR88 DDX3Y CYP4F3 HCLS1 TSC1 SVEP1 HLA-C COG3 WDFY4 HHEX ATP6V1E1 SNX9 BTN3A1 PDZD4 TLR2 GDPD2 TAPBP INPP5D SCLT1 KLHDC2 FLII HSPA8 IRAK1 SAMD4A SGTA ATP6V1H BRI3 HDLBP UTRN PRKAR2A SNX2 XRCC5 NMI CD46 TRIM47 SOAT1 TRPC4AP OGT EP300 LGALS9 ZEB2 MAP4 MED23 RIOK2 STUB1 RARS2 CRYZ RIDA DPYD HLA-DPA1 RNF166 KCTD10 TTYH3 TUBGCP2 CUTC TXNDC11 APP FMR1 MED7 NCF2 HSPE1 FICD CCN1 WIPI2 DARS2 RANBP2 EFEMP1 CDC42 TAF6 JPH4 ZBTB1 USO1 DYSF PPIB EPB41L2 FCHSD2 SRRM2 TPP1 CD164 ARFGEF2 KRABD5 ZNF160 TBC1D5 METTL23 TINAGL1 PLEKHG2 KANK3 RRP9 PPP1R9B MYLK LGALS3 PSD3 KHSRP NUP62 STAM2 ADPGK PLSCR1 KDM5C MDH2 NOSTRIN RBM39 USP9Y RASSF3 ZNF544 NAA25 RASIP1 TMCC1 SAE1 UBXN11 SFPQ TSC22D4 ANXA7 FAM9C TYROBP GINS3 DGKA EEF1D TBX6 TCF21 JUNB TRIM7 DVL2 PDIA5 MRPS11 PBX2 DENND4B TENT2

Column: mmc10.xlsx-degree_human-Tb-Gene_names_primary
Caption: Supplementary data 10
Genes (1869): MAD2L1 NOP56 RBM23 GATD3 U2AF1 AP3B1 TEF RRAGC RRAGB ZNF700 PAX9 SKP1 ACOX1 DARS2 RIN3 YPEL4 NT5DC3 NINJ1 EIF3M SLC25A25 SLC26A6 RPL27A PPP1CC SPAG5 FUS TOMM70 TNRC6B CUL1 ARHGAP12 TNFRSF1A BLM RABGEF1 DOP1B STT3A PPP1CA TBCC STX17 RIC8A ACOT4 HELQ PSD3 ACAP2 KGD4 CAMKK2 EIF1AX OSBPL10 ANKRD12 NDUFV2 PISD EIF3C LMCD1 NKTR CYP3A4 C3orf62 DCPS DMTF1 SON STX2 IPO8 BAIAP3 RPA1 PIGK UTP11 CDKN1B CMTM7 OFD1 CBX7 GNL3 TNXB ARF1 SRSF11 LDHB NANOG TRIM9 SLC9B2 IFI27 DDX46 CPSF2 PIGC UGT2B10 GSTA4 AASDH SLC2A8 UBE2N FBXL5 STX16 GNL2 CDS2 SRD5A1 RPUSD4 COG1 SEPSECS GET3 DYNLT2B RPS6KC1 CLIP1 DCTN5 NWD1 EIF2B5 EIF4A2 MRPS14 SRXN1 MBNL1 SDHC ATPAF2 SRSF2 RBL1 RUVBL2 PMS2 AMD1 COPS3 SLIT2 HNRNPA1 TNPO1 LARS1 EN1 VPS4A FKBP8 LGALS9 CD320 RPS2 GOSR1 FBXO9 CARD8 INPPL1 BOP1 ADAM15 RSU1 TXN2 ZG16B DLAT NDRG3 TTC8 BCLAF1 ERCC3 RALGPS1 XRCC5 MUTYH MBOAT7 ENKD1 TSPAN3 FOXK2 SAP30BP RB1 CD5L SP1 DDX56 ARID1A ACOT13 HLF TRIM11 PEX2 CLPB ASF1B LILRB3 MOCS3 PUS3 CASP3 NOL9 CDC37 FAF2 MYO15A GBF1 TRIM47 KIF27 LIPA CIAO2B SLC25A6 UBE2D3 PSMA2 CLINT1 WBP2 GALNT7 SFPQ AHR COMMD10 EIF4E ARFGAP1 TCF7L2 YIPF5 CCND1 NAA20 RABIF CALCOCO1 PRRC2C CBS SLC2A4 GOLGA2 SH3BP5L CRCP GCC1 UBA2 POLR1H ATP2C1 BBS12 ERI1 ACYP2 PA2G4 NRIP1 CFL1 TMBIM1 UQCRFS1 CHIT1 BAZ1A MYCBP2 PRDM2 RAI14 UBXN4 HOMER2 TADA3 PDLIM7 CNDP2 PAAF1 SFSWAP ERO1B MAP3K14 IRF7 RBM39 H2AC20 RECQL CD2BP2 PDE3A MAP4 HADHA CBX8 AGXT2 EIF4E2 SH3GL1 ATPAF1 CSNK2B COA8 TRAPPC2 TLCD3A SHMT2 RPL38 CDK5R1 NOC4L RSL1D1 STAB1 TYW3 VPS37B SLMAP ADAMTSL1 TGFB1I1 ARHGDIB DNAJC8 KLHL2 CBX3 ASF1A GPAT3 KCTD3 ALDH3B1 FASTKD2 ARL2BP DCTN6 EEF1B2 SRSF3 GDI2 DPP7 ZHX1 SMC3 WASL CRNKL1 NEGR1 GIT1 HGS AP3D1 TH TBC1D20 MVP VAPA DHDH SKIC2 KARS1 NDC80 UAP1 ZNF366 FES USP14 TSNAX SMCHD1 DCP1A COG2 FUBP1 DIMT1 MDM4 CFLAR CHML NASP RPS24 HPRT1 TKT PAN2 FBXW5 CIZ1 PRODH DYNLRB1 EFHC2 RIBC2 EBF1 KLHDC3 SLC4A4 DBI SNAP25 HLTF SLC25A19 RAB4A ITGB2 FOSB RPS27 USF3 DGKQ KMT2C RTN4IP1 JAKMIP1 TOP2A RILP NBEAL1 ZMYM2 DCAF13 OTUD1 CHTF18 POLR3H ANXA2 STAU2 IST1 TSPAN13 PIK3AP1 H2AX RBBP4 RBX1 KHSRP MPHOSPH10 TBC1D3C PGR LTB CZIB CDK5RAP3 SYPL1 TAT KRT17 STX5 NFX1 CBX2 MBD5 VPS25 THOC7 RPS14 PLSCR1 PCBD1 BCL2L1 SLC25A5 MAPK14 TMX3 WAPL GOPC TMEM242 TENT2 PPP2R1A WDTC1 NEUROG1 CNOT6L NLRP1 MXD1 PKM CCDC88B FHOD3 DHX58 CALCB FZR1 DYNC1LI2 BICRAL WRNIP1 MRPL1 PRDX4 MTRF1L DDX47 EIF3J SAMD8 EGFR FGF1 FOS EIF6 PTPN23 UBXN6 AMPD2 COG6 SSRP1 APIP TRAF3IP3 NR1H3 ATG2A PPAN-P2RY11 NPHS1 NDUFAF4 ATG5 HLA-E DHX32 STX8 PABPC1 STK3 KYAT3 KCTD5 RNF41 PIGZ RAB26 DDX3Y ACY1 SRP19 YIF1B TCP1 RAB12 POLN HNRNPH1 SRM RP2 JARID2 SORL1 H2BC21 DPY30 ARL4C ARL3 EZH2 DPH1 RAB5A GSK3B RNPEPL1 PIK3R1 MCM2 EML3 THEMIS CHMP4B UBA52 NSD1 RBM45 MBTPS2 EPB41L2 SHISA5 SIVA1 JMJD4 SORBS2 RPF2 EIF3I POP4 RPUSD1 SDHD BUB1B NMUR1 USP9X LENG8 PRICKLE2 BMS1 EIF2AK2 RBFOX2 NAF1 ENY2 VAX1 GEMIN6 NDUFS2 SLC2A1 TRPC1 FBXO5 SIRT1 TMX2 UBE2D2 RPS15A DAZAP2 EME1 SARAF CXCR5 CNR2 WWOX CYP51A1 ARHGAP32 CFDP1 ADD1 DOCK11 MLXIP CHMP2A OSGEPL1 PDCD6IP ALDH6A1 RPN1 AS3MT ABCG2 UTP20 UBE2S ZEB2 ZNF800 VPS37A CCNA2 LTBP4 STING1 TRIM24 ZMIZ1 USP16 ZMYND11 PDXDC1 PEX13 BCKDHA NCK1 HSPB1 FAF1 HLA-B PPID TMEM41B TMEM176A RPS16 NPC1 DAAM1 TRAPPC2B NADK2 SLC16A14 HELZ VPS51 ZNF506 CUL4A KIAA0040 CKS1B CPNE8 ATP6V1G1 TTYH3 ZNF687 ZDHHC24 FBRS CCN2 CEBPZ SHQ1 PHF21A ADRM1 TAPT1 YARS1 AGPS PRDX3 CD36 NCBP2 SLC35G1 HNRNPDL RECQL5 YIPF2 SERP2 EXOC5 MRPS7 F11 TSC22D2 VAMP7 PPA2 TMEM63A GIT2 UPF3A SPAG16 AEBP1 SCYL2 ATP6V0D1 SUFU SCARB2 RBM19 H1-1 RSF1 QRFPR LAMC3 NSFL1C FBXW2 RAD52 UBE2B SLC25A16 MYH9 TUBGCP4 PRPF38B RPS4X BCAP31 RRAGA LPXN NSD2 CBX5 RACK1 TMBIM6 CHRD CUX1 RPLP2 TCF7L1 MRE11 ZNF345 PHAF1 GIPC1 C2 PRKAR1A DEPDC5 CYP4V2 TBC1D19 SCN11A BNC2 UBXN7 BIN2 TGFBI RCAN1 EIF3B FARSA CAD TINF2 PRDX5 CHD1L RRM2B CENPA INO80B HNRNPUL1 TEKT5 FEM1B PCYT2 TOB2 JAG1 ZDHHC21 WRN MRC1 TMEM33 HAT1 ARGLU1 PUF60 CCNE1 COG8 PSMD1 STAG1 GTF2H2 NF2 CCT2 RANBP1 RASSF8 RAD18 ARPC5 HIVEP1 PTPN2 SLC25A37 LMNB2 NCOA2 LIN9 AGBL2 HASPIN VPS4B CAPN15 CRYZ PTPN13 EEF1D AHCYL2 KRABD5 CHMP6 GTF2A1 FGFR1OP2 CD37 ALG5 FOXJ3 AKAP13 RNASEH2B MRPL38 CYCS ADPGK SLC9A5 ID1 ARL1 CREBBP TVP23B GEMIN5 HAX1 COX5A WARS1 ATP6V1E1 AGO2 CCT6A DNPEP IL2RG KASH5 MKKS RAD51B MYC MCM6 TYMS MCRS1 LSM8 DENND4A SH3GLB2 PRKDC POLR3A FBXO7 DNAJC2 HLA-DRB1 ASPG FBXW4 HECW1 POU2F1 UNG ZNF711 KATNB1 MEPCE RAB23 RPL19 PPIL4 INSR HLX VPS72 SLC35B1 COMMD2 TAF1 HERC4 SCML2 SLC30A1 GLUD1 TGIF2-RAB5IF EHMT2 GTF2I MRPL19 FBXW11 L3MBTL1 PLAGL2 AMBRA1 RAD51D MCEMP1 ATR SYAP1 VCP E2F4 EIF1 TRAPPC4 KTI12 HSP90AB1 SH3YL1 CHAC1 UBE2Q2 PHETA1 ERMP1 NBN APP TIMM23 SOAT1 TMX1 NT5DC1 PRKCB CNIH4 SDHA DDX10 ST13 RABAC1 CPS1 REXO2 RTRAF SPTLC3 MAPK8IP1 LAMA5 TCIRG1 HCRTR2 ENTPD4 OS9 SLC12A6 ZAP70 MPPED1 ZNF264 PIAS3 KIF2A PPIE FOXM1 RESF1 AFG3L2 BECN1 IMP4 KPNA2 JUN MRPL20 C6orf58 CNOT3 AR CUTA PSEN1 TRMU BAG6 ILF3 PNO1 BHLHA9 CDX2 TRPS1 ATP6V0E2 RPA2 ABCB9 PRMT3 TBC1D14 CHRDL1 GDPD5 POLR3C IGFBP7 SLC25A1 MAP3K3 CDC27 MAP2K7 WBP11 RAB38 SLC20A1 ACP1 POLR2C ETS2 IL2RB NEURL1B PYGM WDR82 ZMPSTE24 GPS2 FAH DDX55 DDB2 NBPF1 ETF1 PSME2 CTNNB1 MRTO4 VPS13C SMYD5 MRPL11 FOXP1 RAPGEF2 TCAIM G3BP2 TEK VPS18 TRAPPC1 ANKS1B MATR3 ENAH MDM2 GTF2H1 TRAPPC3 BMI1 FYB1 TXNDC9 SYNE1 CCDC57 MRPL33 FXN HID1 TREH HSPE1 MRI1 TP53 ACOT8 DHX37 LARP1B MPDU1 B2M UNC119 NPEPL1 R3HDM1 RPS9 H3-4 IRF2BP1 POLR1E ALDH16A1 COMMD3-BMI1 DNAJC25 HNRNPR NFYC TRAF6 PPP1R2 RGS12 EIF2B4 MED7 MAPK1 GPCPD1 RAB18 PCNA CUL5 PEX6 EIF5 ST6GAL1 COG3 SMC1A NFKB1 STARD13 CAVIN2 AGFG1 TPD52L2 GOLGA4 SLC30A3 TST MBP HUNK API5 MPC1 ATF6 TBX2 TNRC6A MOB4 SPG11 MRC2 RAB14 AP2A2 GCC2 UNC45B PDIA3 COTL1 SENP1 CAP1 MSMO1 CENPE UBR7 PRRC1 ATM NPM1 KAT5 FAAH ZNF706 SPTLC2 JTB PSMD10 CTSB CIAO1 GATM TTLL3 SF1 ARHGAP17 PDCD11 PDSS1 RAD51 RPL12 SQSTM1 HTRA2 DHTKD1 CDC73 VPS11 BTBD2 TRIM65 VPS39 LANCL3 ADSS1 HSPA8 PI4KA XRCC6 SMC4 IGSF6 TEKT3 RAD51C PLG GALT ATP5PB DHX35 GNL1 ZNF639 GTF2H3 ATP6V1A CTDP1 HLA-A GFUS MPEG1 CAND1 FKBP5 DENND3 YY1AP1 PPP1R9B CCR1 MDN1 BRCA1 PPM1B EXOSC10 PCSK5 WDR13 BRD4 HNRNPH2 EIF2B2 STX7 RASA1 PICALM H2AC25 STAT1 FHL2 CUL4B IGFBP3 ANAPC2 RNF125 STX6 NDUFS4 RTF2 POGZ RPA3 SLCO5A1 SPPL2B MAT2A PDHB OSBPL5 GTF2H5 CA10 MAGI1 GTF3A PUM1 RPS19 POLR2J3 POU2F2 TMC8 LRIG1 PEX5 RPS18 KPNB1 ABHD3 IQCB1 PYM1 COL6A1 RPL18A TNRC18 RAD17 ATP6V1H TRAPPC5 IDH1 ZNF24 IRS4 CDK2 CD55 LIPT1 COPZ1 AMACR PSMD5 TPP1 MRPS18A MAOB TIMM10 RUVBL1 ACTR5 EIF3D VTI1B LARGE2 WDHD1 APEX1 FRMD4A FAR1 CDC5L CUL2 SMARCA4 TDP2 STK16 ECH1 SRSF1 ANKRD35 JAK1 CSNK1G3 SKIC3 CCNO EEF1A1 EIF2B1 NANS MS4A1 KDM7A SSU72 STAT6 AP1S2 NUDT21 SGPL1 FBH1 MYO9B KATNAL1 GID8 AK5 LGALS3BP DYNC2LI1 ESR1 ATG12 CSTF1 FUOM UBE2M NKX6-1 EPS8 LMAN1L CLCN3 MIB2 CYTH2 EIF2S3 RBL2 RPSA TBX6 CDC16 UPF2 EIF4B GDPD2 MTA2 PFDN5 TSC1 SUZ12 RPS26 CBFA2T2 PDZD4 RALA HLA-DRB5 CDC50A BBX DMC1 TRIM26 FBXW7 FER TBP NOB1 THADA RBM47 KHDRBS1 CHD7 SMARCC1 RNF216 IQGAP1 HDLBP MBLAC1 AKR1B1 TCP11L2 GOLGA1 PTCHD3 SCYL1 PPAN COL12A1 SCRN3 NUDT10 N4BP2 RBSN RPS7 PLA2G7 PANK1 TTLL12 HARS1 JPH1 MAST1 RAB22A CFTR LONRF2 STARD3 TOMM40 DAB2IP GCDH CREBL2 NR1H2 GAS6 TAX1BP3 WDR45 TWF2 SIN3A RP1 PRMT5 NAA25 TRERF1 TMEM109 CNOT2 JADE2 SNU13 BAZ1B SOD2 MEMO1 DHPS ACAA1 ARIH2 RPLP1 GLDC PTK7 BRF1 TMEM87A TLE5 NDUFA7 CDKN2A TFIP11 UBR1 SETD2 LIN28A EED BAX USF2 RAD50 APPBP2 SGO1 FUNDC1 ARHGDIA AK3 ARV1 GNPNAT1 CIAPIN1 MLH1 SLU7 MSH2 NT5C2 ANPEP DNAJC22 PDK3 STAT3 EPPK1 CDC23 DCAF4 INPP5K COL4A1 RPS27A HBS1L TRA2B RFX5 WRAP53 DCTN3 HMGXB3 TACO1 COMP TRIM22 SPEN HHEX RIN1 GIGYF1 RBM34 IFIT3 POLR2A BBOX1 MCCC2 SLC71A1 POLR3D NPY2R TPPP3 RRN3 TP53BP1 MSH4 NDC1 CCT3 IMPDH1 CD164 MBTD1 BGN UFD1 RAB30 ANKRD27 HSD11B1 CYTIP RPL13A EHD4 ARFIP2 OAZ1 LONP1 CBFA2T3 TIMCC PPP4R3A FUT6 NOP58 NUF2 ODF2L ELP3 NVL ORC1 BCKDHB WIPI2 TMSB4X COLGALT1 KLRB1 ZNF665 OSTF1 CRELD1 CROT COX6B1 RECQL4 PDZK1 CIT RBM17 GPAA1 CDH1 ZMAT1 SNRK STARD7 PAFAH1B1 NSDHL TWIST2 NLRC4 NR3C1 RAB1B MARS2 TUBG1 MVD PSMA7 PIGW STX10 GATA2 MBD3 MEOX2 ASRGL1 RAB39A EIF4G2 SLC4A7 RPL3 LSM5 AATF SLC37A2 RIOK2 GTPBP2 PEPD CLIC1 NUP85 TSPO H1-0 AGTRAP OCA2 PHKA1 ADSS2 SF3B1 SLC24A4 CACTIN XPO1 MED12 UBB KDM1A KRI1 PLPP5 GPBAR1 UBE2I AKT1 NIPBL LMNB1 TBC1D5 CUL3 HMGCS1 IFIH1 SNAP29 UTP3 LDHA RTN2 ELAVL1 ACOT9 LYZ NIF3L1 SUGT1 CMTM6 GRK3 SRSF5 ZW10 SELENOP SF3B2 RPS20 ABHD2 CSNK2A2 ZNF277 HSCB ITSN2 H1-10 GPD2 LIG1 EIF3H MCCC1 BTRC PDIA5 TXNIP TOMM7 RPL17 CEBPD BRAP POT1 CR2 SLC25A38 SUMO1 MRPS30 MDC1 NAMPT RHBDL3 SLC2A3 SEL1L CSTF2T WDR36 XPO6 MOB1A OPA1 APBB1 TMOD1 HADHB NEFH PRPF8 HDAC1 SMPD3 SNW1 RPL31 KRCC1 MEN1 ERBIN BRWD3 CBL UTP4 MACF1 ISL1 SLCO1A2 EIF3E COG5 BLOC1S1 PINK1 MRFAP1 VPS35 RNMT PLXNB2 FAM222B LSM2 ENO1 NUP62 CDK7 UQCR10 RAB7A RNF212 RPS3 NADSYN1 XRCC3 BUB1 TMEM245 HSD17B10 ARL6IP1 COPB1 SELPLG RPF1 WDR59 GDI1 ANKFY1 FBXO3 ARFGAP3 PFKM CBX4 HLA-DRA SRCAP RAB35 VPS52 PHF1 UFL1 CSDE1 ZCCHC7 TRIP4 EXOC7 MOSPD2 POLE2 CDK12 CBX6 TSC22D4 COL3A1 DYNLT3 CWC25 FH TMED10 HYAL2 ARPC3 ARG1 PAPOLA PSMD3 OBSCN PBX2 PTPRN2 SAV1 ARFRP1 BSCL2 ANLN PSMA6 SPART HCLS1 COLGALT2 RPL7A RPH3AL ABCC3 SF3B4 HSP90AA1 LAP3 DPH2 FOXO1 ABCD3 DENND4B EIF3A SRRM2 EIF5A AKAP5 GRHPR C5AR2 DDAH1 NCOA3 RAB19 POLA2 RAB15 DUT ZDHHC5 KDM5B RNPC3 CDC42BPA VWF NBEA PAK1 NCBP1 CLPTM1L DLST TAF15 OSBPL9 PLA2G4A RAD21 FARSB PLD1 STXBP5 SLC25A39 SOS2 LARP1 TAPBP ATP5F1B XPA MARK3 RPL35A DLX2 KIF4A OGDH ACTR2 SAE1 SUPT16H NUP210 ACOT7 TNPO3 DENR BCL6 FBXW8 RBM8A PRPF31 SHANK3 SAMHD1 ZHX2 CCDC12 TSFM MYLK RPL14 MED22 DIRAS2 ASPN HDAC4 TRIM7 LGALS3 PFAS NTPCR RRP1 PHACTR1 ZFYVE16 RBBP7 CDC40 SMOC1 DCAF6 TSLIG1 CCNF ESRRG GK5 FGB DYRK1A ZNF585B DCAF8 E2F1 DCAF12 SETD3 DCTN1 VMA22 DENND6B CIB1 GSTM2 FYRD1 KDM5C KLHL12 ISOC1 SEC61A2 ARRB1 MORN3 MAP3K1 PMPCB POLD2 PKN1 NR0B2 PAK2 POU3F1 ZBTB16 TBCB SDCBP VTI1A GADD45GIP1 PMM2 PHRF1 LSAMP ASCL3 MRPL23 LHX1 OGG1 SIGLEC11 NHP2 ATP5IF1 MSH5 DESI2 STAM2 CCT8 NFATC1 YBX3 SYN3 INO80 ETNK1 SLC5A5 DLGAP4 MAPK8 EPC1 PSMB6 AXIN1 MT-CO2 EIF4A3 BIN3 EP400 ZRSR2 STAMBP GANAB TEKT2 EMC8 GART GAS7 UTRN RPLP0 SPRY3 NFKBIA DOCK8 CYP4F3 NUP43 EXOC8 URM1 ACAT2 LAMC2 DHX9 VPS45 BRCA2 PLAA MAPRE1 UPF3B RAN RBBP6 ACTR6 UBE2E2 IL18BP SENP2 ALDH4A1 CRIP1 CDKN1A AGMAT NUB1 PTPA STMN1 SNAPC4 CCNK JADE1 UTP15 SCARB1 BNIP3L SEH1L ANGEL2 CEP85L LMLN MDFIC RAB3A SCFD1 CDK5 EEF1A2 SEC24B AK2 LMBR1L EHBP1L1 GUF1 CHAF1B CD44 IMP3 PHLDB3 INPP5B ALOX5 PAPLN ACLY ZFPM2 FYN ACACB PSMD14 CASC3 UCP2 UGT2B17 RBM22 HSP90B1 CLK4 MYO1D USP54 CDKN3 MRPL16 WDR48 PCF11 EEF1G DYNLL2 FCHO2 POLR2K IPO11 SCP2 PARP1 AP1G1 CHD8 ASB16 CPSF6 NOSTRIN TRNAU1AP EWSR1 NRDC MICALL2 XRCC2 PSMB4 TVP23A LRP4 SMCP SH2B1 DAGLA TRIR TADA2B OGT COPS5 STAG2 VAMP4 GORASP2 TIMM44 TFPT TMED2 PDHA1 NMI NCOA1 STK36 WDR43 ACTR3 RASSF5 CPSF3 SLK HMGCR LCP1 ILK HAPLN3 LCK ARPC4 TRAPPC6A LDB1 LRRC45 CDK9 ZBTB1 PRPF18 ZNF518A SC5D B9D1 SH3RF3 SLTM SMARCC2 PSMB3 ACADVL LRCH4 DDX39B MAPK7 DCAF5 GAR1 RNF113A TUSC2 COQ2 WEE1 AQP3 TANGO2 MSS51 HIF1A DCLK1 UBC ACTB DDX54 MTMR12 RAPSN H2BC11 MYBPC3 ZZZ3 REEP5 FRMPD4 EIF3F CORO2A SYNJ1 CCT4 RABGGTA DAXX PLVAP GPR34 IGFBP4 CHAC2 EPRS1 MT-CO3 ARPC1A RAB33B CCDC68 C1GALT1 LPIN2 ARPC1B ERCC8 PPM1A CTSA CD22 RAB5C CBX1 NAT10 ETFB LRIF1 ZNF181 SEC31A GHITM IFI30 SPTLC1 SREBF2 UPP1 RPA4 PBK ELL2 DPY19L4 BROX ZNHIT3 GPX3 CFL2 SEC14L1 PLIN2 STX4 SIRT4 RAB13 CD74 NUP133 NACA SLC35E1 PRDX1 RNF2 TECR DICER1 CHMP1B NID1 ERAP2 ATG16L1 RAE1 USP28 EXOSC9 ATXN2 F10 RPL24 TINAGL1 NTM ARPC2 CIRSR NLRP3 TUT1 ALDOA U2AF2 REEP2 RRP9 RASSF2 EIF3G UNC13A RHOA ARID4B TMLHE TXN FBXO46 ERP44 DAG1 CSNK2A1 NQO2 FILIP1L CORO1A SOD1 TXNDC5 COASY SESN1 PDHX CBLC FBXO28 MGA EIF2S1 PRKACA CD63 ACADM MED23 POLR3K HMOX2 C8orf58 ZNF292 ERCC5 PTGDS TUBB YKT6 EIF3K POLR2J ARHGEF11 ERN1

Column: mmc10.xlsx-degree_human-ZE-Gene_names_primary
Caption: Supplementary data 10
Genes (87): RPN1 HSP90AB1 KPNA6 USP9X TUBB RPL12 YME1L1 HNRNPU POM121 H3-4 DNAJA1 RBBP4 RPS27L SPTLC1 ATP2A2 KPNA5 ATP1A1 H1-4 NEDD4 RPS20 UBC CGGBP1 MYO5C RPS17 HSPA8 SPOP PHB1 EEF1A2 PCNA SMARCC2 RCC2 POM121C BST2 SSR4 RCN2 SLC25A5 FAF2 ANP32B EEF1A1 TMED10 SMARCE1 PHGDH TUFM RPS27 KPNB1 PRKDC MYO5A TCP1 RPS3 COX5B VDAC1 TRIM28 CCAR2 SMARCA4 DDB1 H3-5 EMD BSG PGRMC1 TUBA1C SEC24C HSPA1B LMNB1 CAD PPAN NUP153 KPNA1 RAB7A HNRNPL GNB2 SSR3 CCT7 SLC25A3 KLHL7 HNRNPA2B1 CCT5 SRPRB SLC1A5 RAB11B UQCRH HNRNPK VDAC2 RPN2 CHD4 ANP32A RPL22 AIFM1

Column: mmc9.xlsx-Subnetworks-Human_protein
Caption: Supplementary data 9
Genes (29): HLA-A MCEMP1 PCNA IL2RB BST2 PSMA7 IGSF6 IL18BP PSME2 BCAP31 CD74 FYRD1 SIGLEC11 HLA-DRB5 LTBP4 MS4A1 TINAGL1 PAAF1 PBX2 TP53 PSMD3 HLA-DRA HLA-E NKTR IFI27 MPEG1 HLA-B TRAF6 HLA-DRB1
